Paper: PMC4184454
Source: Rummagene, which extracts columns of genes from supplementary tables. Genes are given as human symbols even where the study used another organism, and not in the table's order.

Column: pr500503q.nxml--Unnamed_0
Caption: by measuring the initial rates of phosphorylation over a range of substrate concentrations (Table **2**)  Kinetic Analysis of Consensus Peptide Substrate Phosphorylation by NRTKsABLSRCLYNFESSYK
Genes (23): BLK, TNK2, LYN, CSK, BTK, TXK, FER, SRM, PTK2B, JAK2, TEC, PTK6, SYK, FRK, FGR, JAK3, HCK, BMX, LCK, FES, FYN, SRC, JAK1
